Paper: PMC8869139
Source: Rummagene, which extracts columns of genes from supplementary tables. Genes are given as human symbols even where the study used another organism, and not in the table's order.

Column: biomedicines-10-00232.nxml--Surface_Marker
Caption: ALA-PDT also decreased the amounts of all exosomes of PBMCs (Figure 6, **Table 2**)  Effects of ALA-PDT on exosomes 1CD29CD9CD40CD31HLA-ABCCD41bCD69HLA-DRDPDQCD44CD81SSEA-4CD8CD25CD19CD4CD326CD133-1
Genes (10): CD19, CD4, CD40, CD44, CD69, CD81, CD8A, CD9, ITGB1, PECAM1
